Paper: PMC9403055
Gene lists read by software from the paper's tables and supplementary files (Rummagene). Names were converted to human gene symbols, whatever the organism studied; row order is not kept.

Column: DataSheet1.docx-2-Gene_icon
Caption: Click here for additional data file
Genes (8): RUNX2, VEGFA, GAPDH, MMP1, COL1A1, HIF1A, ALPL, BGLAP
